Paper: PMC2691408
Gene lists read by software from the paper's tables and supplementary files (Rummagene). Names were converted to human gene symbols, whatever the organism studied; row order is not kept.

Column: 1471-2407-9-150.nxml--Gene_Symbol
Caption: of potential biomarkers with p value < 0.05. The results were summarized in Table **2**  Candidate biomarkers from link-testSMARCA2BAZ2AIL15POLR3FCYC1PITPNC1PDCD2DKK3HS2ST1UCHL3DNASE2WDR12SKIP
Genes (12): BAZ2A, CYC1, DKK3, DNASE2, HS2ST1, IL15, PDCD2, PITPNC1, POLR3F, SMARCA2, UCHL3, WDR12

Column: 1471-2407-9-150-S2.xls-Sheet1-Gene_Symbol
Caption: Affymetrix® HG-U133A microarray containing 14500 known genes (about **2**)  Additional file 2List of 653 differentially expressed genes. The data provided shows the list of 653 differentially expressed genes  Click here for file
Genes (561): AAMDC, AARSD1, ABHD2, ACACA, ACAD8, ACOX1, ACP6, ACSL1, ACTC1, ACTG2, ACTR1A, ADAMTS3, ADD1, ADD3, ADGRG6, ADGRL1, ADH5, ADRM1, AGGF1, AGTR1, AK2, AKAP11, ALAS1, ALDH18A1, AMPH, ANAPC5, ANKRA2, ANTXR1, ANXA6, APAF1, APOBEC3G, ARFGEF1, ARFGEF2, ARFRP1, ARHGDIB, ARL4C, ARNT, ARPC2, ASF1B, ASH1L, ATG13, ATIC, ATP2B1, ATP5F1C, ATRX, AUP1, B4GALT5, BAZ2A, BCAT2, BCHE, BIRC5, BLCAP, BLTP2, BLVRA, BMAL1, BNIP3, BNIP3L, BRCA1, BRD1, BST1, C1orf54, C5orf22, C6orf62, CABIN1, CALD1, CALM1, CCL2, CCNG2, CCT6A, CD47, CDC25C, CDH13, CDH18, CDH2, CDK17, CELF2, CELSR3, CEP15, CEP170, CEPT1, CFH, CFHR2, CFL1, CHCHD7, CHD9, CHMP2A, CHMP4A, CHPT1, CHRNA1, CHST15, CHTOP, CITED2, CKAP2, CLCN3, CLOCK, CLU, CNPY2, CNTNAP1, COIL, COL13A1, COL8A2, COX6A2, CPD, CRELD2, CRYZ, CRYZL1, CSNK1A1, CSNK1D, CTBS, CTNNA1, CTNND1, CUL2, CXCL12, CYBA, CYC1, CYP2R1, CYP51A1, DAB2, DAP, DBT, DDX3X, DES, DKK3, DLC1, DNAAF2, DNAJB6, DNAJC10, DNASE2, DOCK4, DOP1B, DPH1, DSCC1, DSP, DUS1L, DUSP9, DYRK4, ECI2, ECM1, ECPAS, EDRF1, EEF1A2, EEF1D, EFHC1, EFHD2, EGLN1, EHD1, EHMT2, EIF2B5, EIF2S3, EIF3C, EIF3E, EIF5B, ELMO2, ELOVL2, EML3, ENO2, EPHA7, EPHB6, ERAP1, ERBIN, ERGIC2, ETS2, EXOSC4, F3, FAM168A, FANCE, FARP1, FAS, FEZ2, FGFR1, FILIP1L, FKBP1B, FLI1, FLNB, FLOT1, FNDC3A, FNTA, FOXF2, FOXK2, FSTL1, FTSJ3, FUBP1, FXR2, FZD2, GABBR2, GART, GATA3, GATA6, GATAD1, GATM, GCDH, GDI2, GFRA1, GFUS, GGA2, GGA3, GGPS1, GJA1, GNA11, GNS, GOLGA2, GPR27, GPRC5B, GPSM2, GRAMD2B, GRHL2, GRPEL1, GSE1, GTPBP6, H2AX, H2BC12, HACD1, HACD2, HACD3, HAUS4, HCCS, HCLS1, HELZ, HEY1, HIPK1, HMGCS1, HNRNPUL1, HOXB6, HOXC10, HS2ST1, HSBP1, HSPA1A, HSPE1, HSPG2, HYI, IARS2, IFIT2, IFIT3, IFITM2, IFNA16, IFRD2, IFT52, IGF2, IGFBP3, IKBKB, IL15, IL1R1, ILRUN, INSIG2, INTS12, IPO4, IPO5, IQGAP1, ISG15, ITCH, ITGAE, ITGB3BP, ITGB5, ITPR3, IVD, IVNS1ABP, JAM3, JUNB, KALRN, KATNB1, KCTD15, KCTD3, KDM5B, KIAA0586, KIF20B, KIF2A, KIF4A, KLHL18, KLHL41, L2HGDH, LAMC1, LAMTOR2, LARS1, LDHC, LITAF, LMBR1L, LOX, LOXL2, LRP10, LRP6, LRRC8E, LSM12, LSS, LYPLA2, LYRM2, LZTR1, LZTS1, MAFF, MAN1A1, MAN2A1, MAP2K2, MAP3K4, MAP3K7, MAP3K7CL, MAP4K4, MAPK14, MATN3, MCCC1, ME1, MEF2A, MEST, MFSD1, MICU2, MINDY3, MMP14, MMP16, MMP2, MMP9, MORC2, MOSPD1, MPST, MPZL1, MRM3, MRPL28, MSANTD2, MSTN, MSX1, MTAP, MTCL1, MX1, MX2, MYC, MYH10, MYL4, MYO19, MYOD1, NAA50, NDUFB5, NDUFS7, NEK7, NES, NET1, NEUROD2, NFE2L3, NID1, NLRP1, NMRK1, NNAT, NNT, NOL8, NPC1, NPPB, NR2F2, NREP, NRG1, NSD2, NT5DC3, NUCKS1, OBSL1, OGA, OGDH, ORC1, OXCT1, OXTR, P4HA1, PAIP1, PAK2, PAPSS2, PARL, PARP4, PARVA, PBX2, PCF11, PDCD2, PDCD4, PDE4DIP, PDK1, PEG10, PER1, PFKFB3, PGAM1, PGK1, PHKA1, PIR, PITPNC1, PITRM1, PLAAT3, PLAGL1, PLEC, PLK2, PLK4, PLOD2, PLPP3, POLG, POLR2F, POLR2G, POLR3C, POLR3F, POSTN, PPFIBP1, PPIC, PPM1F, PPP3CB, PPP3CC, PPP4C, PPP4R1, PRKCQ, PRPS1, PRPSAP1, PRR16, PRSS22, PRSS3, PSENEN, PSMA5, PTPRA, PUDP, PYCR1, QSOX1, R3HCC1L, RAB11A, RAB35, RAB4A, RAB6A, RAD51, RAD54B, RANBP9, RBM8A, RBX1, RCC1, REEP4, RHOQ, RING1, RIOK3, RIPOR2, RMND5A, RNF139, RNF5, RNF8, RPA1, RPL15, RPL18A, RPL27A, RPL35, RPLP0, RPP30, RPRD2, RPS18, RPS2, RPS6KC1, RRAS2, RRS1, RSBN1, RTEL1, RTL8C, RTN2, S100A12, SAFB, SAMD4A, SART1, SCARB2, SCRIB, SDC3, SDHB, SEC31A, SEMA6A, SERINC3, SERPINE2, SFPQ, SH3BP5, SH3GLB1, SIX1, SIX2, SKA1, SLC12A7, SLC16A5, SLC16A7, SLC25A16, SLC33A1, SLC35A5, SLC6A8, SLC7A11, SMARCA2, SNN, SNRPA1, SNX27, SORL1, SOX11, SOX9, SP110, SPARC, SPAST, SPOP, SPSB1, SQLE, SRD5A1, SRGN, SRM, SRR, SSH1, SSR3, STARD13, STAU1, STC1, STC2, STIM1, SULF1, SZRD1, TAC3, TACC2, TAF2, TAF4, TAX1BP3, TBC1D12, TBC1D8, TBL2, TCEAL9, TCF7L1, TCP1, TEX261, TFAP2A, TFCP2, TFDP2, TFRC, TGFBR1, TIMM17A, TLE4, TM2D3, TMBIM6, TMCC1, TMEM135, TMEM14A, TMEM47, TNFRSF21, TNS3, TP53, TPBG, TPD52, TPI1, TRIB1, TRIB2, TRIM9, TRPV2, TSC22D1, TUBD1, U2AF2, UAP1, UBE2A, UBE2B, UBE4B, UCHL3, UCP2, VANGL1, VEZF1, VGLL3, WDR12, WDR3, WIZ, WSB1, WWP1, XIAP, XPNPEP1, XPOT, YIPF3, YIPF6, YWHAB, ZBTB18, ZKSCAN1, ZNF236, ZNF292, ZNF43, ZNF430
